Paper: PMC12100452
Gene lists read by software from the paper's tables and supplementary files (Rummagene). Names were converted to human gene symbols, whatever the organism studied; row order is not kept.

Column: NIHMS2069123-supplement-1.pdf-3-Unnamed_1
Genes (74): AARS2 ACADM ACADSB ACAT1 ACO2 AIFM1 ATP2A2 ATP5F1A ATP5F1B ATP5F1D ATP5PO CHCHD3 CKMT1A CKMT1B CLPP CLPX COX7A2 CPOX DAP3 DES DLD ECH1 ECHS1 ECSIT ETFA FECH GFM1 GLRX5 GLUD1 GLUD2 GOT2 GRPEL1 GRSF1 HADH HADHA HSD17B10 HSPA9 HSPD1 IDH3A IMMT LETM1 LRPPRC MDH2 MICOS13 MIPEP MRPL12 MRPL39 MRPL40 MRPS11 MRPS27 MTHFD1L NDUFAF4 NDUFB10 PDHA1 PDHB PHB1 PMPCA PMPCB PPIF PTCD3 SDHA SFXN1 SHMT2 SLC25A22 STOML2 TAMM41 TIMM44 TOMM40 TOMM70 TST TUFM UQCRC1 VDAC1 VIM

Column: NIHMS2069123-supplement-4.csv--8hr
Genes (19): ACBD7 ACTA1 ALG1L2 CASP2 COL23A1 CREB3L1 DHRS2 DUSP8 HNRNPA1 ITGAM NPHS2 RUNX1 SYNE1 TBXA2R TLN2 TMEM82 UTF1 VPS53 ZRSR2

Column: NIHMS2069123-supplement-4.csv--12hr
Genes (31): ABLIM1 ALG1L2 BEST1 CAAP1 CCR5 CFAP251 CHRNA10 CNTLN CRABP2 CRELD1 CRELD2 CT45A1 DHRS2 DNAJB9 HERPUD1 HLTF HSP90B1 KIF18B MANF MLNR MXD4 NAP1L3 OR52B2 PPAN-P2RY11 PTGR1 RASSF1 SPRR2A SREBF1 TCF19 TRIM77 XBP1

Column: NIHMS2069123-supplement-4.csv--16hr
Genes (662): AANAT ABCC2 ABI2 ABLIM1 ACACB ACAD10 ACSBG1 ACSL3 ACTA1 ACTG1 ACVR1 AGO3 AHCTF1 ALDH9A1 ALG1L2 ALPK3 AMOT AMOTL2 AMY1C ANXA8L1 AOC3 AP3D1 APEX2 APOLD1 AQP1 ARHGAP4 ARHGAP5 ARID5A ARL9 ARMC8 ASB15 ASNS ASPNAT ASPRV1 ASTE1 ASXL1 ATF3 ATL2 ATP2A2 B4GALNT1 BAIAP2L2 BANP BARD1 BBC3 BCL11A BCL6 BCL6B BDKRB2 BEST1 BFSP1 BIK BMP2K BMPER BNIPL BRCA1 BRWD1 BSDC1 C10orf120 C17orf67 C1S C1orf216 C2orf92 C4orf46 C5AR1 C6orf136 C7orf25 C8G CA2 CAAP1 CACNB4 CACNG4 CAMSAP1 CANX CARHSP1 CASP2 CASP3 CASP7 CBLN2 CBX7 CCDC85C CCNE1 CCNE2 CCR5 CD70 CD83 CDC25A CDC42EP1 CDH15 CDK2AP2 CDKL3 CDKN2D CDPF1 CDT1 CEBPB CENPA CENPK CEP295 CERT1 CFAP144 CFAP251 CFAP43 CFAP70 CFAP96 CHAC1 CHAF1B CHDH CHGA CHM CHML CHRNA10 CKS1B CLEC18B CLEC3B CLIC4 CLTRN CNP CNTF CNTLN COL23A1 COL27A1 CPNE7 CPOX CRABP2 CREB3L2 CREB5 CREBRF CRELD1 CRELD2 CREM CRTC1 CSAG1 CSNK1E CSTF3 CT45A1 CTAG1A CTH CTSK CX3CR1 CXorf51A CYP27A1 DBNL DCAF7 DCK DCLRE1B DDIT3 DEFB108B DEPDC1 DEPP1 DHFR2 DHRS2 DIS3L2 DLEC1 DLX5 DNAJB11 DNAJB4 DNAJB9 DNAJC10 DNAJC3 DNALI1 DNHD1 DONSON DPF3 DRICH1 DSCC1 DTL DUSP1 DUSP16 DUSP22 DUSP8 DUXA E2F1 E2F2 E2F7 E2F8 EEFSEC EGR1 EGR2 ELAPOR1 ELK4 ELOVL7 EMILIN2 ENDOD1 EPB41L4B EPB42 ERBB4 ERO1B EXO1 EXOC7 EXPH5 EYA1 F2R FAM149B1 FAM228B FAM241B FAM43B FAM90A1 FAM90A7 FANCA FANCL FBXL20 FBXW10B FEM1B FEN1 FHDC1 FHIP1B FJX1 FKBP2 FN3KRP FOS FOXO3 FRMD3 FRZB FUT1 GARIN1B GAS1 GAS2L3 GASK1A GBP6 GCNA GCNT1 GFPT1 GINS2 GJB2 GLIS2 GLS GNRH1 GPR137B GPR25 GPR75 GPR78 GPRASP2 GPRIN1 GSDMB GUCA1B GUCY1A1 H1-2 H2AC6 HARS2 HBS1L HCLS1 HCN3 HDAC6 HERPUD1 HES7 HGD HHIP HLTF HMMR HNRNPA1 HNRNPDL HOMER1 HOXB1 HOXB2 HOXD3 HRK HSDL1 HSP90B1 HSPA5 HSPB3 HYAL3 HYLS1 HYOU1 ID1 IDH1 IER5 IFI27 IFIT1 IFRD1 IGFBP5 IGFLR1 IL13 IL17RB IL20RB IL23A INO80D IQCC IQCN IRGM ISG15 ISG20 ITGA10 ITIH4 JMY JUND KCNJ12 KCNJ14 KCTD12 KCTD15 KHK KIF18B KIF25 KISS1R KIT KLF6 KLHL9 KPNA4 KRTAP10-8 KRTAP19-2 L3MBTL3 LAT2 LDAF1 LDLR LEFTY1 LGALS9C LPIN1 LPL LRRC20 LRRC3 LRRC39 LRRC66 LRRCC1 LRRD1 LSMEM1 LURAP1 LYPD6 LYST LZTS1 LZTS3 MAFG MAMSTR MAN1A2 MANEAL MANF MAP2K6 MAPK7 MBD5 MBNL2 MBOAT1 MBOAT7 MC1R MCM10 MCM2 MCM4 MCM5 MCM6 MCM9 MEF2B MEGF11 MESP1 MESP2 METAP1 METAP1D MIA MLLT11 MLNR MMAB MOAP1 MROH8 MSH6 MSI2 MXD1 MXD4 MYB MYCL MYDGF MYEF2 MYH3 MYLK2 MYO15B N4BP2L2 NAA38 NACC2 NAP1L2 NAP1L3 NEB NECTIN2 NEFH NEURL1 NFKBIZ NOS1 NPAT NPEPL1 NPFF NPPC NR4A1 NR6A1 NTAQ1 NXF2 OGDHL OLIG1 OR52B2 OR8H1 ORC1 OSBPL7 OSCAR P2RX4 P3H4 PAFAH1B1 PAOX PARP16 PASK PCLAF PCLO PCNA PDE4D PDIA3 PDIA4 PDIA6 PELI3 PGBD5 PHACTR3 PHLDA2 PI15 PIF1 PLA2G4C PLAC8L1 PLEKHA6 PLIN4 PLK1 PLK3 PLPP3 PLPP7 PLSCR2 PMAIP1 PMEPA1 PMP22 PNMA2 POLA2 POLD3 POLR3C POPDC2 POTEI POTEM POU5F1 PPAN-P2RY11 PPFIA4 PPIB PPIF PPP1R18 PPP1R26 PRDM12 PRDM16 PREP PRMT6 PROK2 PRP4K PTGFRN PTGR1 PTK2B QPCT RAB27A RAB9B RAD51 RAD51D RASL10A RASSF1 RASSF2 RASSF5 RBBP9 RBM15 RBMX RDX REEP5 RFPL4AL1 RFT1 RFXAP RGS16 RGS5 RHEBL1 RHOBTB2 RHOXF1 RIBC2 RIMBP3 RMI2 RNASEL RNF112 RNF122 RNF145 RNF38 RNF44 RPA2 RPL22 RPRM RRM2 RTL8B RTN4R RUBCNL RUNX1T1 SAMD4A SBSN SCG5 SDC1 SDF2L1 SDK2 SEC14L2 SEL1L SELENOI SELENOK SENP3 SERPINB9 SERPINC1 SERTAD1 SH2D3C SH3YL1 SHC2 SHC3 SHISA2 SIRT4 SKIL SLC13A3 SLC17A9 SLC24A1 SLC25A34 SLC25A40 SLC33A1 SLC38A2 SLC39A14 SLC3A2 SLC46A1 SLC5A11 SLC66A3 SLC6A8 SLC6A9 SLC7A11 SMG1 SMIM10 SMIM29 SMIM3 SMIM7 SORCS1 SOX18 SPANXA1 SPANXN3 SPDYA SPIN2B SPIRE1 SPMIP8 SPOCK2 SPOPL SPRR2A SPRR2D SREBF1 SRP19 SRSF7 SSUH2 ST8SIA5 STAMBPL1 STARD4 STBD1 STC2 STMN2 SVIP SYN2 SYTL4 TAB1 TAC3 TAF5L TAMALIN TAS1R3 TBC1D9 TBX15 TBXA2R TCEAL7 TCF19 TCIM TCP10L TDRD6 TECPR2 TENT4B TENT5A TES TESMIN TET1 TEX14 TEX19 TFDP1 THBS4 THEM6 TMC2 TMED7-TICAM2 TMEM121 TMEM201 TMEM236 TMEM255A TMEM278 TMEM50B TMEM87B TMEM97 TMX1 TNFRSF12A TRAF4 TRAF5 TRIM13 TRIM37 TRIM45 TRIM77 TRIP11 TRMT44 TSC1 TSGA10 TTBK2 TUBA4A TUBB TXNIP TYMS UBALD2 UBAP1L UBE2C UBL3 UBQLN2 UBR7 UCN UGDH ULBP1 UNG USP51 VAV1 VAV3 VCL VCX2 VEGFA VPS13B VPS53 WDR1 WDR31 WDR33 WDR76 WDR97 WNK4 WNT11 WWTR1 XBP1 XCL1 YAE1 ZBED3 ZBTB1 ZBTB10 ZBTB14 ZBTB21 ZBTB47 ZBTB8B ZC3H6 ZC3HAV1 ZDBF2 ZDHHC11 ZDHHC11B ZDHHC23 ZFP2 ZFX ZGLP1 ZNF165 ZNF177 ZNF215 ZNF256 ZNF264 ZNF276 ZNF331 ZNF362 ZNF367 ZNF396 ZNF397 ZNF460 ZNF514 ZNF547 ZNF550 ZNF577 ZNF605 ZNF75A ZRSR2 ZSCAN18 ZSCAN5A ZSWIM9
